Source: Rummagene, which extracts columns of genes from supplementary tables. Genes are given as human symbols even where the study used another organism, and not in the table's order.

Genes (12): POU5F1 SOX2 CTNNB1 KLF1 WNT1 CTNNBIP1 GAPDH SMARCD1 CD44 KREMEN1 NANOG SUFU
Column: ABR-14-124.nxml-Table_1-Genes_Name

Paper: PMC12646335
